Paper: PMC5771401
Source: Rummagene, which extracts columns of genes from supplementary tables. Genes are given as human symbols even where the study used another organism, and not in the table's order.

Column: ACEL-17-na-s002.xlsx-Table_S1-Supplementary_Table_1_Genes_with_Significant_Enhanced_Expression_in
Caption: genes significantly increased in RNA expression in young tumors relative to old tumors (Table **S1**)  Table S1 Genes with significant enhanced expression in young lung adenomas relative to old adenomas. Table S2 GSEA canonical pathways significantly enriched in young adenomas relative to old adenomas. Table S3 Genes with significant increased expression in old lung adenomas relative to young adenomas. Table S4 GSEA canonical pathways significantly enriched in old adenomas relative to young adenomas  Click here for additional data file
Genes (317): AARD, ACOT1, ACTA2, ADAMTS1, ADAMTS2, ADCY2, ADCY6, ADCY8, ADGRL1, ADH1A, AMMECR1L, ANGPTL4, AP1M2, APLNR, ARID5B, ARL4C, ARL5B, ART4, AXIN2, B3GAT3, B4GALT3, BACH1, BCAM, BCL2L11, BCL6B, BDH2, BEX4, BICC1, BMAL1, BTBD3, CACNA2D1, CCDC120, CCL17, CCN1, CCN4, CCND1, CD248, CD44, CDC42BPB, CDH13, CEACAM1, CHD4, CISH, CITED2, CLDN18, CLEC11A, CLEC4G, CMTM8, CNOT12, COL16A1, COL1A1, COL1A2, COL3A1, COL4A1, COL4A2, COL6A1, COL6A2, COPS7B, CPNE2, CPNE8, CRTC3, CSNK1E, CTNND2, CUL7, CXCL14, CYGB, DAG1, DAPK1, DDX6, DLGAP4, DOLPP1, DPP9, DPYSL3, DTX4, ECHDC2, EEF2, EIF4EBP2, ELN, ELOVL1, ENPP4, EP300, EPHB4, EPS8, ESAM, ETV5, EXOC4, EXT1, FAM110A, FAM168A, FAM171A2, FBLN1, FBN1, FGF1, FGFBP3, FKBP10, FOXA2, FOXP2, FRS2, FSTL1, FZD2, G3BP2, GALNT2, GAS6, GATAD2B, GJB1, GKAP1, GLG1, GNB4, GPAA1, GPSM1, GPX7, GPX8, GRIK5, GRK3, GUCY1A1, GUCY1B1, GYG1, H2AJ, HACD1, HEMK2, HHIP, HIC1, HIGD1B, HIP1, HLX, HM13, HMGCL, HNF1B, HR, HSD17B11, HSP90AB1, HSPG2, IDE, IFNGR2, IQGAP1, IRS2, IRX3, IRX5, ITGB1, KCNK3, KDM4B, KEAP1, KIF1B, KMT5A, KYAT1, LAMA2, LAMC1, LAS1L, LDB2, LGI2, LGI3, LHFPL6, LMAN2L, LMNA, LMNB2, LOXL1, LPIN2, LRFN4, LSM12, LTBP3, LTBR, MAPK13, MAPKBP1, MATN4, MCAM, MDK, MED22, MET, METTL1, MFAP5, MGAT4B, MGP, MID1, MMP15, MMP17, MMP2, MRPL37, MRPS31, MTCH1, MUC1, MUC4, MXRA8, MYSM1, NAPB, NCOR1, NDST1, NDUFS2, NECTIN2, NEMF, NFATC3, NFE2L2, NFIC, NID1, NME3, NNAT, NOTCH3, NPAS2, NRARP, NRCAM, NRP1, NSD1, OCIAD2, OSR1, P4HA1, PAIP2B, PAPOLA, PCDH17, PCOLCE, PCYOX1L, PCYT1A, PDGFB, PDGFRB, PDIA5, PDLIM1, PDPK1, PEX6, PIK3R1, PLEKHA5, PLXDC1, PPARGC1A, PPP1R10, PPP1R14C, PRELP, PREP, PRNP, PRPF40B, PRRC2A, PTGES2, RAD23A, RAP2A, RAPGEF5, RBFOX2, RBMS1, RCAN1, RCOR1, REPIN1, RGS16, RGS4, RGS7BP, RNF6, RPS4Y2, RTKN, RUNX1, RYK, SCN3B, SDC1, SEC14L3, SEC61A1, SEMA4F, SGMS1, SH3RF3, SH3TC2, SLC26A9, SLC66A2, SMAD5, SMARCA1, SMARCA2, SNRK, SNX24, SNX6, SOCS2, SP5, SPARC, SPON2, SPRY4, SRPX2, SSR2, ST6GALNAC4, STARD4, STAT3, STXBP4, SUMO3, SUSD4, SYN2, SYNM, TBC1D20, TBX4, TCEA3, TCF25, TECR, TGFB3, THBS3, THRA, THSD4, TINAG, TJP3, TMEM121B, TMEM132A, TMEM132C, TMEM178A, TMEM42, TMEM63B, TMEM98, TMPRSS2, TNFRSF11A, TPM1, TRIM3, TRIP6, TRPM6, UACA, UBA1, UNC5B, USP8, VEPH1, VTN, WIPI2, WWC1, YEATS4, YIPF3, ZBTB7A, ZC3H13, ZFP91, ZMAT4, ZMIZ1, ZMYND8, ZNF148, ZNF219

Column: ACEL-17-na-s002.xlsx-Table_S3-Supplementary_Table_3_Genes_with_Significant_Increased_Expression
Genes (139): ACKR1, ADGRE1, AHSP, ALAS2, AMIGO2, ANXA4, AOAH, APOC2, APOE, AQP9, BECN1, BIRC2, BST1, CASP4, CBLB, CCL3, CCL7, CCNG2, CD200, CD3D, CD6, CD68, CD8B, CDHR1, CELA1, CHMP5, CLDN15, CLEC4D, CSF3R, CXCR6, CYCS, EHD3, ERMP1, ETHE1, FABP3, FAIM, FAM107A, FBLN2, FGG, FGL2, FKBP5, FSD2, FUNDC1, FXYD2, G3BP2, GATA3, GDPD1, GNAZ, GNG2, GNGT2, GP2, GPNMB, GZMK, GZMM, HCST, HERPUD1, HOMER1, HPRT1, HUWE1, IFIT3, IL15RA, IL1B, IL7, IL7R, INSIG2, IQGAP2, IRAK3, ITGB4, JAK1, KCNK13, KPNA1, LAT, LCP2, LILRB4, LY96, MAP2K1, MAP3K8, MAPK14, MATK, MCM6, MMD, MS4A7, MSLN, MYO1F, MYRIP, NAMPT, NOCT, NR1D1, NT5E, OSM, PKNOX2, PKP3, PLEKHM1, PLSCR2, PRDX5, PSMD14, PTP4A2, PTPRA, PTPRO, RAMP3, RB1, RGS1, RPL22L1, RSAD2, S100A6, S100A8, SDC3, SDCBP2, SERPINA10, SH2D2A, SLA, SLC11A1, SLC2A1, SLC2A6, SLC30A1, SLC41A2, SLC71A2, SNCA, SPP1, SRGN, ST8SIA4, SULT1A1, TAF6, TEF, THAP4, THY1, TLR7, TM9SF2, TNFSF14, TRIP12, TSLIG1, TTC33, TXN, UBE2L6, VBP1, VPS4B, VWF, ZC3H6, ZFAND6
